Paper: PMC9705971
Gene lists read by software from the paper's tables and supplementary files (Rummagene). Names were converted to human gene symbols, whatever the organism studied; row order is not kept.

Column: fpsyg-13-1016538.nxml--Variable
Caption: the scales (excerpts) The results of the reliability and validity analysis are shown in **Table 3**  Items and reliability and validity of the scale (Incomplete)Selfie BehaviorA2A3A4A5A6A7A8Social ComparisonB2B3B4B5B6B7B8B9B10Body ImageC2C3C4C5C6C7C8C9C10Social AnxietyD2D3D4D5D6D7D8
Genes (19): ACKR2 C12orf57 C2 C3 C4A C5 C6 C7 C9 CD80 DIO2 DIO3 ENPP3 MAB21L3 NDUFA2 PLEKHM1 SEMA4D TWF1 UBA7
